Paper: PMC5802874
Gene lists read by software from the paper's tables and supplementary files (Rummagene). Names were converted to human gene symbols, whatever the organism studied; row order is not kept.

Column: v1.xml-Table_2-Gene_symbol
Genes (35): SUV39H2 HDAC8 MTA2 BNIP3 TLK1 HMGB1 HELLS SUPT4H1 INO80 UBE2N SET KAT2A TNP1 SMARCA5 NAP1L4 SAFB HDAC2 SIRT1 NAP1L2 ASF1A ACTL6A NAP1L1 TLK2 NSD3 SMARCC2 HIRIP3 RSF1 KDM4A CHAF1A ARID1A CARM1 RBBP4 HDAC3 PBRM1 SYCP3
